Gene lists read by software from the paper's tables and supplementary files (Rummagene). Names were converted to human gene symbols, whatever the organism studied; row order is not kept.

Genes (6): IGF1, FGF2, NTF3, CTF1, FGFR1, EGF
Column: v1.xml-Table_2-Prenatal_heart

Paper: PMC3271704
